Paper: PMC11289099
Gene lists read by software from the paper's tables and supplementary files (Rummagene). Names were converted to human gene symbols, whatever the organism studied; row order is not kept.

Column: 41467_2024_Article_50718.nxml-Table_1-Closest_Gene
Genes (7): APOE, CRHR1, GCH1, KRTCAP2, LRRK2, SNCA, STK39

Column: 41467_2024_Article_50718.nxml-Table_2-Closest_Gene
Genes (10): GBA1, GCH1, HIP1R, HLA-DRB1, KANSL1, LRRK2, NECTIN2, SNCA, STK39, TMEM175

Column: 41467_2024_Article_50718.nxml-Table_3-Gene_Symbol
Genes (17): BAG3, BPIFA2, CD1C, CD207, CLC, CTF1, CXCL10, GRN, HLA-E, KIR2DL3, LTB, MB, PRSS8, PYDC1, SPINK8, TNFRSF17, TNFSF13

Column: 41467_2024_50718_MOESM4_ESM.xlsx-Meta-GWAS_Credible_Set-Locus
Genes (11): APOE, GBA1, GCH1, HIP1R, HLA-DRB1, KANSL1, LRRK2, NECTIN2, SNCA, STK39, TMEM175

Column: 41467_2024_50718_MOESM4_ESM.xlsx-pQTL_associations-Associated_protein
Genes (575): ACVRL1, ACY3, ADA2, ADAM15, ADAM9, ADAMTS13, ADAMTS8, ADGRE1, ADGRE2, ADGRE5, ADGRF5, ADIPOQ, ADM, AFM, AFP, AGER, AGR3, AGRN, AGRP, AIDA, AIF1, ALCAM, ALPI, AMBP, AMIGO2, ANGPTL2, ANGPTL3, ANXA11, AOC3, APBB1IP, APOA1, APOA2, APOA4, APOC1, APOE, APOF, APOH, APOL1, APOM, ARSA, ART3, ASPSCR1, ATP2B4, ATP6V1G2, B2M, B4GALT1, B4GAT1, BACC1, BCAM, BCL2L11, BGLAP, BPIFA2, BPIFB2, BRK1, BRSK2, BTN2A1, BTN3A2, C1orf56, C2, C4BPB, C9, CAPG, CAPS, CBLIF, CCL11, CCL19, CCL2, CCL20, CCL21, CCL23, CCL24, CCL25, CCL27, CCL28, CCL3, CCL4, CCL8, CCN1, CCNE1, CD101, CD109, CD160, CD163, CD1C, CD200R1, CD207, CD22, CD274, CD28, CD302, CD4, CD40, CD48, CD5, CD5L, CD6, CD7, CD72, CD74, CD80, CD83, CD8A, CD99L2, CDCP1, CDH1, CDH17, CDHR2, CDSN, CEACAM5, CEACAM6, CEND1, CES1, CES3, CFB, CFC1, CFP, CGREF1, CHIT1, CLASP1, CLC, CLEC10A, CLEC11A, CLEC2L, CLEC4A, CLEC4C, CLEC5A, CLUL1, CNTN1, CNTN3, CNTN5, CNTNAP4, COL18A1, COLEC12, COMP, COQ7, CPB2, CPQ, CPVL, CPXM1, CR1, CR2, CREG1, CRH, CRIPTO, CRISP2, CRISP3, CRNN, CRTAC1, CRTAM, CRTAP, CRYGD, CRYZL1, CSDE1, CSF1R, CSF2RA, CSF3R, CSNK1D, CSNK2A1, CST3, CTBS, CTF1, CTRL, CTSC, CTSD, CTSE, CTSF, CTSL, CTSO, CTSV, CTSZ, CWC15, CX3CL1, CXCL1, CXCL10, CXCL11, CXCL13, CXCL16, CXCL3, CXCL8, CXCL9, DBI, DCUN1D1, DDR1, DKKL1, DLL1, DPEP1, DPEP2, DPP7, DSCAM, DSG4, DXO, EFCAB14, EFNA1, EIF2S2, ELN, ENDOU, ENPP6, ENPP7, ERBB4, ERN1, ESM1, ESR1, F12, FABP6, FABP9, FAM20A, FAM3B, FAM3D, FAP, FASLG, FCER2, FCGR2A, FCGR2B, FCN1, FCRL1, FCRL2, FCRL5, FCRL6, FCRLB, FGF23, FGFBP1, FGFBP2, FGFR4, FGR, FLT4, FN1, FOLH1, FOLR2, FOLR3, FOXO3, FRZB, GABARAP, GAL, GALNT2, GAST, GCG, GDF15, GFAP, GFRA2, GFRAL, GGH, GHR, GHRL, GIGYF2, GLB1, GNAS, GNLY, GOLM2, GPNMB, GPR37, GRN, GRP, GSTA1, GUSB, GZMA, GZMB, GZMH, HAVCR1, HBQ1, HBZ, HDAC8, HDGF, HEG1, HIP1R, HLA-A, HLA-DRA, HLA-E, HMOX1, HMOX2, HS6ST1, HS6ST2, HSD11B1, HSPB1, HYOU1, ICAM1, ICAM3, ICAM4, ICAM5, IDO1, IDUA, IFI30, IFNG, IFNGR2, IFNL1, IGF1R, IGF2BP3, IGF2R, IGFBP4, IGFBP7, IGSF21, IGSF9, IKZF2, IL10, IL12B, IL12RB1, IL12RB2, IL15, IL15RA, IL17RB, IL18R1, IL19, IL1A, IL1R1, IL1R2, IL22, IL2RA, IL32, IL33R, IL34, IL36R, IL5RA, IL6, IL6R, IL7R, ISM1, ITGA11, ITGA2, ITGAL, ITGAM, ITGB2, ITGB7, JCHAIN, KDM3A, KDR, KIR2DL2, KIR2DL3, KIR2DS4, KIR3DL1, KIRREL2, KLK1, KLK14, KLRB1, KLRD1, KLRF1, KLRK1, KYNU, LAMB1, LAMP3, LATS1, LCAT, LDLR, LECT2, LEFTY2, LGALS3, LGALS3BP, LIFR, LILRA2, LILRB1, LILRB2, LILRB4, LPA, LPO, LRP1, LRPAP1, LRRC25, LRRC37A2, LSM8, LTA, LTB, LTBP3, LTBR, LY96, LYPD3, MAMDC2, MAN1A2, MAN2B2, MANSC1, MANSC4, MAPRE3, MARCO, MCTS1, MDGA1, MEP1B, MEPE, MERTK, MFGE8, MILR1, MLN, MMP3, MORF4L2, MPO, MRC1, MSLN, MSR1, MST1, MUC2, MXRA8, MYL6B, NAAA, NAGA, NAGPA, NCAM2, NCLN, NENF, NFATC3, NHLRC3, NINJ1, NMNAT1, NOS3, NPL, NPPC, NPTX1, NPY, NRCAM, NRP2, NT5E, NUBP1, OPTC, OSCAR, PADI2, PAEP, PAFAH1B3, PAG1, PALM, PALM3, PAM, PAMR1, PCDH17, PCDH7, PDGFC, PDIA5, PDZK1, PGLYRP1, PGR, PINLYP, PKLR, PLA2G10, PLA2G15, PLA2G7, PLAUR, PLB1, PLG, PLXDC2, PON1, PON2, POSTN, PPM1B, PRG3, PROC, PROCR, PROS1, PRSS27, PRSS53, PRSS8, PRTN3, PSAPL1, PSMG3, PSMG4, PSPN, PSRC1, PTH, PTPRF, PVR, PXN, PYDC1, QPCT, RAP1A, RARRES1, RBP1, RBPMS, REG1A, REG1B, RNASE3, RNASE4, RNASET2, RNF4, ROBO1, ROBO2, ROR1, RP2, RTN4R, S100P, SCAMP3, SCARB2, SCG3, SCGB1A1, SCGB3A2, SDK2, SELE, SELENOP, SELL, SELPLG, SEMA7A, SEPTIN3, SERPINA11, SERPINI1, SERPINI2, SEZ6L, SEZ6L2, SFTPD, SGSH, SIGLEC10, SIGLEC6, SIGLEC8, SIGLEC9, SIRT1, SKAP1, SLAMF7, SMAD5, SMOC1, SMPD1, SMPD3, SMPDL3A, SNAP25, SNCA, SNCG, SOST, SPINT1, SPON1, SPON2, SPRING1, SSC4D, SSC5D, ST3GAL1, ST8SIA1, STAB2, STAU1, STX4, SUMF2, SUOX, SUSD2, SYT1, TCL1A, TCN1, TCN2, TCTN3, TDP1, TEF, TEK, TF, TFF1, TFF2, TFF3, TFPI, TFRC, TGFBI, TGFBR2, TGOLN2, TIE1, TIMD4, TIMP3, TMPRSS15, TNF, TNFRSF13B, TNFRSF13C, TNFRSF17, TNFRSF4, TNFRSF8, TNFSF13B, TNN, TNR, TNXB, TP53BP1, TRAF3, TREH, TRIM40, TSC1, TSHB, TTN, TXNDC15, TXNL1, TYRP1, UBE2Z, UGDH, VMO1, VNN1, VSNL1, VWA1, WASL, WFDC12, WIF1, WNT9A, ZNF830, ZNRD2, ZP3

Column: 41467_2024_50718_MOESM4_ESM.xlsx-Plasma-CSF_comparison-CSF-based_cis_pQTL-assciated_proteins
Genes (739): A4GALT, ABO, ACBD7, ACE, ACP1, ACP5, ACP6, ACP7, ACYP2, ADA2, ADAM12, ADAM9, ADAMTS1, ADAMTS13, ADAMTS4, ADAMTS5, ADAMTSL1, ADGRE2, ADGRF5, ADH1B, ADM, AGRP, AGT, AHSG, AK1, AKR1A1, AKR1B1, AKR1C1, AKR7A2, AMIGO2, AMY2B, ANG, ANGPTL1, ANGPTL4, ANGPTL7, ANXA2, ANXA5, AOC1, APCDD1, APOC2, APOE, APOH, APOL1, ARHGAP1, ARHGAP25, ARSA, ARSB, ARSK, ART3, ASAH2, ASIP, ASL, ASPN, ATF6B, ATP1B2, B3GAT3, B3GLCT, B3GNT8, B4GALNT1, B4GALT1, B4GALT2, B4GALT6, BCAM, BCAN, BCHE, BOC, BPI, BPIFB1, BPNT2, BRPF1, BST1, BTD, BTN2A1, BTN3A1, BTNL9, C1QC, C1QL1, C1QL4, C1QTNF3, C1QTNF5, C1S, C2, C4A, C4B, C7, CA4, CA6, CA9, CABLES2, CALCOCO2, CAPG, CAPSL, CAT, CBR1, CBR3, CCDC50, CCL14, CCL15, CCL16, CCL17, CCL18, CCL23, CCL25, CCL3L1, CCL7, CCL8, CCN3, CCN4, CCN5, CD109, CD14, CD177, CD209, CD274, CD300A, CD300C, CD300E, CD33, CD38, CD48, CD55, CD59, CD72, CD83, CD84, CD8A, CD93, CDCP1, CDH11, CDNF, CDON, CEACAM19, CEL, CER1, CFB, CFD, CFH, CFHR1, CFHR4, CFHR5, CFI, CGB3, CGB7, CHGA, CHI3L1, CHI3L2, CHIT1, CHRD, CHRDL2, CHST12, CHST9, CLEC11A, CLEC12A, CLEC2L, CLEC3B, CLEC4C, CLEC4G, CLEC7A, CLIC5, CLN5, CLPS, CNDP1, CNTN2, CNTN4, CNTN5, COCH, COL11A2, COL15A1, COL18A1, COL23A1, COLEC11, CPA4, CPB1, CPB2, CPE, CPM, CPN2, CPXM1, CPZ, CREB3L4, CRELD1, CRHBP, CRIM1, CRIPTO, CRISP2, CRISPLD2, CRLF1, CROT, CRTAC1, CRYGD, CRYZ, CSGALNACT2, CST1, CST2, CST3, CST4, CST5, CST6, CST7, CTHRC1, CTNNA2, CTRB1, CTRB2, CTSB, CTSC, CTSF, CTSH, CTSK, CTSO, CTSS, CTSZ, CXCL1, CXCL6, CYB5D2, CYTL1, DEFB1, DKK2, DLK1, DLL1, DNAJC10, DNAJC30, DNER, DPP7, DPT, DRAXIN, DSC2, DSC3, DSCAM, DSG2, EBI3, ECH1, ECM1, EDAR, EDIL3, EFEMP1, EFNA5, EGF, EGFLAM, EGFR, EHF, EMILIN3, ENDOU, ENPP5, ENPP7, ENTPD3, ENTPD6, EPDR1, EPHA1, EPHA10, EPHA2, EPHA5, EPO, ERAP1, ERAP2, ERBB4, ERLEC1, ERLIN1, ERO1B, ESD, ESM1, EYS, F11, F13B, F5, FABP1, FABP3, FABP6, FAH, FAIM, FAM177A1, FAM20A, FAM234B, FAM3B, FAM3D, FAS, FBP1, FBP2, FCER1A, FCER2, FCGR2A, FCGR2B, FCGR3B, FCN2, FCRL6, FGF17, FGF19, FGFBP3, FGFRL1, FKBP14, FKBP7, FLRT1, FLRT2, FLRT3, FMOD, FOLH1, FREM2, FRZB, FSTL1, FSTL3, FSTL5, FUT5, FUT8, GALNT10, GALNT16, GCA, GDF10, GDF15, GFRA1, GFRAL, GGH, GKN2, GLCE, GLIPR1, GLO1, GLRX2, GNLY, GNRH1, GNRH2, GOLM1, GP6, GPC1, GPC5, GPC6, GPNMB, GRN, GRP, GSN, GSTM1, GSTM3, GSTO1, GSTP1, GSTT2B, GXYLT1, GZMB, GZMM, H6PD, HAPLN1, HAPLN4, HAVCR2, HDGF, HGF, HGFAC, HIBCH, HK2, HLA-DQA2, HMOX2, HP, HRG, HSD17B14, HSP90B1, HYAL1, IBSP, ICAM1, ICAM4, ICOSLG, IDUA, IFNAR1, IFNL1, IFNL3, IFNLR1, IGDCC3, IGDCC4, IGF2R, IGFBPL1, IGFLR1, IGSF11, IL10RA, IL10RB, IL12B, IL15RA, IL16, IL17D, IL17RA, IL17RB, IL17RC, IL17RD, IL18R1, IL1R1, IL1RAP, IL1RN, IL20, IL22, IL27RA, IL2RB, IL33R, IL34, IL36R, IL5RA, IL6, IL6R, IL6ST, IL9, INPP5B, INSR, IRF2, ISG15, ITGB5, ITIH4, ITIH5, JAM2, JAM3, JAML, KDR, KIRREL3, KLK10, KLK11, KLK12, KLK13, KLK14, KLK15, KLK7, KLK8, KLKB1, KLRB1, KNG1, KYNU, LAMC2, LAYN, LBP, LCT, LCTL, LEAP2, LECT2, LEPR, LGALS2, LGALS3, LGALS8, LGALS9, LGMN, LHB, LIFR, LILRA4, LILRA6, LILRB1, LILRB2, LILRB5, LMAN2L, LMOD1, LPO, LRIT2, LRP11, LRP12, LRP2, LRP8, LRRC15, LRRC32, LRRN1, LTF, LY86, LY9, LY96, LYPLAL1, LYZ, MAGI2, MAN2B2, MANBA, MANEA, MANF, MANSC4, MAPK13, MATN4, MAX, MBL2, MCEE, MESD, METTL24, MFAP2, MGP, MIA, MICA, MICB, MIF, MLN, MMEL1, MMP10, MMP12, MMP2, MMP7, MMP8, MPIG6B, MRC1, MRC2, MSMB, MSMP, MST1, MTHFS, MXRA7, MXRA8, NAAA, NAGK, NAGPA, NBL1, NCAM2, NCR1, NCR3, NDNF, NDST1, NELL1, NID1, NID2, NMB, NPNT, NPPB, NPW, NQO1, NQO2, NRG1, NRG4, NRP1, NRP2, NT5C, NTM, NTN1, NTN4, NTRK1, NUCB1, NUDCD3, NUDT9, OAF, OAS1, OLFM1, OLFM2, OLFML3, OLR1, OMD, OSCAR, OSMR, PAM, PCBD1, PCDH10, PCOLCE2, PCSK1, PCSK7, PCSK9, PDCD1LG2, PDCD5, PDGFD, PDGFRB, PDGFRL, PDLIM4, PENK, PGD, PIGR, PILRA, PKDCC, PLA2G2A, PLA2G7, PLA2R1, PLAUR, PLD5, PLEK, PLOD2, PLXDC2, PLXNB2, PLXNC1, PNLIPRP2, POFUT1, POFUT3, POGLUT1, POGLUT3, POMC, POMGNT2, POSTN, PPID, PPIE, PPIF, PPT1, PRKCSH, PROS1, PRTN3, PSG3, PSG9, PSMB1, PSPN, PTGFRN, PTGR1, PTH, PTHLH, PTPN4, PTPRU, PXYLP1, QDPR, QPCT, QPCTL, QSOX1, QSOX2, RABEPK, RAET1L, RARRES1, RARRES2, RBP7, REG1A, REG3G, REG4, RGMA, RIDA, RMDN1, RNASE2, RNASE3, RNASE4, RNASE6, ROBO2, ROBO3, ROR1, ROR2, RPE, RPN1, RRM2B, RSPO2, RSPO4, S100A4, S100A7, SAA1, SAT2, SCARA3, SCARB2, SCARF1, SCARF2, SCG3, SCGN, SCT, SCUBE1, SELL, SELP, SEMA3E, SEMA3G, SEMA4D, SERPINA1, SERPINA4, SERPINA5, SERPINA9, SERPINB1, SERPIND1, SERPINE1, SERPINF1, SERPING1, SFRP4, SHBG, SIGLEC12, SIGLEC14, SIGLEC5, SIGLEC6, SIGLEC7, SIGLEC9, SIRPA, SIRPB1, SIRPG, SLAMF7, SMOC1, SMPDL3A, SOD3, SORBS3, SORCS2, SOST, SPARCL1, SPAST, SPATA20, SPINK2, SPINK6, SPINT1, SPINT2, SPINT3, SPOCK2, SPON1, SPON2, ST3GAL1, ST3GAL6, ST6GALNAC2, ST8SIA2, STC1, STX8, SVEP1, TAC1, TAPBP, TAPBPL, TAX1BP3, TBCE, TBL2, TCN2, TEK, TFF1, TGFB1, TGFB2, TGFB3, TGM3, THBS2, THBS3, THBS4, THSD1, TIE1, TIGAR, TLR4, TMED2, TMEM106B, TMEM132A, TMEM132C, TMEM132D, TMEM190, TMEM25, TMEM9, TMPRSS5, TNC, TNFAIP6, TNFRSF10B, TNFRSF11A, TNFRSF14, TNFRSF18, TNFRSF19, TNFRSF1B, TNFRSF4, TNFRSF8, TNFSF13B, TNFSF15, TNFSF8, TNXB, TPSAB1, TPSB2, TREM1, TRH, TRIL, TXNDC15, TXNRD1, TYMP, UCMA, ULBP2, ULBP3, UNC5C, UST, VASN, VIT, VSIR, VTN, VWA2, WARS1, WFDC1, WFIKKN1, WFIKKN2, XCL1, ZG16B

Column: 41467_2024_50718_MOESM4_ESM.xlsx-Nalls-UKBPPP_associations-Associated_protein
Genes (199): ADAM15, ADAM9, ADAMTS8, ADGRE1, AGRN, AOC3, APOBR, ART3, ATRN, B2M, BAG3, BGLAP, BPIFA2, BPIFB2, BST1, BTN1A1, BTN2A1, BTN3A2, C2, C4BPB, CAPG, CAPS, CCL19, CD164, CD1C, CD207, CD22, CD274, CD300LG, CD302, CD38, CD5L, CD72, CD74, CD99L2, CDHR1, CDSN, CEACAM6, CEACAM8, CFB, CHGB, CHIT1, CLC, CLEC4C, CLEC4G, CLEC5A, CNTN2, CPVL, CRIPTO, CRNN, CRTAP, CST3, CTBS, CTF1, CTSB, CTSL, CXCL1, CXCL10, CXCL11, CXCL3, DDR1, DPEP2, DSG4, EFNA1, ENDOU, ENPP6, ENTPD2, FABP6, FAP, FASLG, FCGR2A, FCGR2B, FCGR3B, FCRL1, FCRL2, FCRL5, FCRL6, FCRLB, FGF21, FOLR2, FRZB, GABARAP, GGH, GLB1, GNAS, GP1BB, GPNMB, GRN, GUSB, GYS1, GZMA, HIP1R, HLA-A, HLA-DRA, HLA-E, HSD11B1, HSPB6, ICAM3, ICAM4, IDUA, IFI30, IGF1R, IGF2R, IGFBP7, IL12B, IL17RB, IL18R1, IL18RAP, IL2RA, IL36R, IL5RA, IL6R, INPP5J, ITGAL, ITGAM, ITGB2, ITGB7, ITPA, JCHAIN, KDM3A, KIR2DL2, KIR2DL3, KIR3DL1, KLRB1, KLRD1, LAMP3, LGALS3, LILRB1, LILRB4, LRP1, LRPAP1, LRRC37A2, LSM8, LTA, LTB, LTBP2, LY9, MANSC4, MB, MFGE8, MYBPC1, MYL3, MYOM3, NAAA, NCAN, NPC2, NPPB, NPTX1, NRP2, PAM, PAMR1, PCDH12, PDIA5, PGLYRP1, PLA2G10, PM20D1, PRSS53, PRSS8, PSAP, PSAPL1, PTPRS, PYDC1, PYY, RNASET2, SCARB2, SCGB1A1, SCGB3A1, SDC4, SELPLG, SEMA3G, SEMA4C, SFTPD, SGSH, SHBG, SIGLEC6, SLC4A1, SMPD1, SPINK4, SPINK8, SULT1A1, TF, TFF3, TFRC, TIMD4, TIMP1, TNFRSF13B, TNFRSF17, TNFRSF4, TNFSF12, TNFSF13, TNXB, TOP1, TREH, TRIM40, TXNDC15, TYRP1, VCAM1, WFDC12, ZP3

Column: 41467_2024_50718_MOESM4_ESM.xlsx-MR-Coloc-Gene
Genes (120): ADAM15, ADAM9, ADAMTS8, ADGRE1, AGRN, APOBR, ATRN, B2M, BAG3, BGLAP, BPIFA2, BPIFB2, BST1, BTN1A1, BTN2A1, BTN3A2, C4BPB, CD164, CD1C, CD207, CD300LG, CD38, CD5L, CD74, CD99L2, CDHR1, CEACAM6, CEACAM8, CHGB, CLC, CLEC4C, CNTN2, CPVL, CRIPTO, CST3, CTBS, CTF1, CTSB, CTSL, CXCL10, CXCL11, DPEP2, DSG4, EFNA1, ENDOU, ENTPD2, FASLG, FCRL2, FCRL5, FGF21, GABARAP, GGH, GLB1, GPNMB, GRN, GYS1, GZMA, HIP1R, HLA-A, HLA-E, HSD11B1, HSPB6, ICAM4, IFI30, IL17RB, IL2RA, IL36R, IL5RA, IL6R, INPP5J, ITGAL, ITGAM, ITGB2, ITPA, JCHAIN, KIR2DL3, LAMP3, LGALS3, LRRC37A2, LTB, LTBP2, MB, MYBPC1, MYL3, MYOM3, NCAN, NPPB, PAM, PAMR1, PCDH12, PDIA5, PM20D1, PRSS53, PRSS8, PSAP, PSAPL1, PTPRS, PYDC1, PYY, RNASET2, SCGB1A1, SEMA3G, SEMA4C, SHBG, SIGLEC6, SLC4A1, SMPD1, SPINK8, SULT1A1, TFRC, TNFRSF13B, TNFRSF17, TNFRSF4, TNFSF12, TNFSF13, TOP1, TREH, TXNDC15, WFDC12, ZP3

Column: 41467_2024_50718_MOESM7_ESM.xlsx-Sheet1-Nodes_in_the_top_15_of_the_identified_modules
Genes (175): ACSF2, ACTA1, ACTG1, AKT1, APLP1, APOA2, APOC1, APOC3, APOE, ARFGAP3, ARHGAP27, ARHGAP33, ARRB1, AVL9, BAD, BAX, BCKDK, BCL2L1, BID, BIK, BIN1, BRK1, CABLES2, CAPN1, CCDC12, CDC42, CDK4, CDK5, CDK5RAP2, CDK5RAP3, CLDN10, CLPP, COL6A1, COPS5, COPS6, CREB3L1, CRHR1, CSF1R, CSNK2A1, CSNK2A2, CSPG5, CTDSP1, DCLRE1B, DDAH2, DISC1, DMTN, DYRK2, ECHDC1, ENO1, FKBP5, FOXR1, FTL, FYN, GAPDH, GBA1, GCH1, GOPC, GPR37L1, GSDMA, HAMP, HGS, HIGD1C, HSP90AA1, HSP90AB1, HSPA5, HSPA8, HSPB1, ICA1L, IFI35, IFIT5, IFNA16, IGHMBP2, ITGB1BP1, KANSL1, KAT8, KCNK17, KIF16B, L3MBTL3, LCK, LDLR, LGALS3, LIG4, LRIG1, LRP8, MAGI3, MAP2, MAP2K7, MAP3K7, MAPK3, MAPT, MC1R, MCRS1, METTL14, MIMS2, MINPP1, MSMO1, MSRB1, MTMR12, NDEL1, NDFIP1, NEDD4L, NSF, NSFL1C, PAFAH1B3, PARK7, PIGH, PINK1, PLEKHM1, PPA2, PPM1E, PPP5C, PRDX2, PRKAA1, PRKCA, PRX, PSAP, PTPN11, PXN, RAB5A, RAB7A, RAC1, RADIL, RALGDS, RAP1B, RBX1, RSAD2, SAPCD1, SARM1, SCRN1, SERPINB9, SIAH2, SIVA1, SKP1, SLC4A2, SLC6A4, SMAD2, SMPD3, SMURF2, SNCA, SPIRE2, SPTB, SRI, STAMBP, STAT6, STX1B, STX4, SURF4, SYNE2, SYNJ2, TEAD1, TGM1, TMEM134, TMEM256, TNFAIP1, TOMM40, TOPORS, TPX2, TRIM23, TRIM54, TTC9C, TUBB2A, UBASH3A, UBB, UBXN1, UBXN11, USP8, VKORC1, WWP2, YIF1A, YOD1, YWHAB, YWHAG, ZCCHC24, ZNF57, ZRANB1

Column: 41467_2024_50718_MOESM8_ESM.xlsx-Sheet1-Unnamed_1
Genes (6): APOE, CRHR1, HIP1R, LMNA, SNCA, STH

Column: 41467_2024_50718_MOESM10_ESM.xlsx-Figure_6-Scaled_mean_expression_values
Genes (9): CRHR1, GBA1, GCH1, HIP1R, KANSL1, LRRK2, MMRN1, SNCA, STK39

Column: 41467_2024_50718_MOESM10_ESM.xlsx-Figure_6-Unnamed_7; 41467_2024_50718_MOESM10_ESM.xlsx-Figure_6-Unnamed_13; 41467_2024_50718_MOESM10_ESM.xlsx-Figure_6-Unnamed_19
Genes (11): APOA2, APOE, BRK1, CSNK2A1, HSPB1, LDLR, LGALS3, PAFAH1B3, SMPD3, SNCA, STX4
